Paper: PMC11559164
Source: Rummagene, which extracts columns of genes from supplementary tables. Genes are given as human symbols even where the study used another organism, and not in the table's order.

Column: 12873_2024_1125_MOESM1_ESM.pdf-0-
Genes (6): RPS20, RPS21, RPS23, RPS24, RPS25, RPS26

Column: 12873_2024_1125_MOESM1_ESM.pdf-1-S19; 12873_2024_1125_MOESM1_ESM.pdf-4-S19
Genes (5): RPS13, RPS15, RPS16, RPS17, RPS18
